Paper: PMC9753891
Source: Rummagene, which extracts columns of genes from supplementary tables. Genes are given as human symbols even where the study used another organism, and not in the table's order.

Column: 41467_2022_35454_MOESM6_ESM.xlsx-Figure_2B-Unnamed_2
Genes (6): GATA3, SELL, RORA, IFNG, SIGLEC9, SIGLEC1

Column: 41467_2022_35454_MOESM6_ESM.xlsx-Figure_2D-Unnamed_2
Genes (12): COL15A1, PCOLCE, COL13A1, ISG15, UBE2S, STAT3, JAM2, P4HB, RIGI, HSP90AA1, LUM, H2BC21

Column: 41467_2022_35454_MOESM6_ESM.xlsx-Figure_3C-Unnamed_2
Genes (10): GSR, C4BPA, H2BC12, TFPI, F12, G6PD, HLA-DRA, CD59, CD4, H2BC4

Column: 41467_2022_35454_MOESM6_ESM.xlsx-Figure_5-Unnamed_3
Genes (50): IL5RA, KITLG, IL23A, CCL22, CXCL13, IFNA16, KIT, TNFRSF10B, IL26, LTA, TNFRSF19, CCL18, IL10RA, TNFRSF1B, TPO, CCL3, INHBA, IFNL3, TNFSF10, IL11, EDAR, TNFRSF10D, LEP, VEGFD, CD40LG, IL17RA, CXCL16, IFNA13, TNFRSF6B, CNTFR, PDGFRB, TNFSF13B, TNFSF9, IL6, IL12B, EPOR, IFNA10, CCL2, CRLF2, TNFRSF8, IL15RA, LTB, KDR, GHR, CCL11, CCL15, CSF3R, TNFRSF17, IFNE, IL1B

Column: 41467_2022_35454_MOESM6_ESM.xlsx-Figure_7B-Unnamed_2; 41467_2022_Article_35454.nxml--Gene_ID
Caption: For **1**  Genes that do not return to baseline 2 months after recovery from COVID-19ENSG00000236304FSTL1PTGS1SPOCD1CXCL5ALOX12PF4ESAMMT-RNR1MMDENSG00000240093MTURNGNG11CAVIN2DOK6LINC00989SPARCPF4V1ABLIM3MFAP3LCALD1ITGB5LINC01750PCSK6PVALB
Genes (20): MFAP3L, PVALB, FSTL1, SPARC, ESAM, PCSK6, CALD1, PTGS1, PF4, PF4V1, SPOCD1, ITGB5, MTURN, CAVIN2, GNG11, ABLIM3, MMD, DOK6, ALOX12, CXCL5

Column: 41467_2022_35454_MOESM6_ESM.xlsx-Supplementary_Figure_8C-Unnamed_2
Genes (10): SRSF7, CBFB, H2BC21, YBX1, SRSF6, DPY30, H2AC1, SNRNP25, PUF60, LCK

Column: 41467_2022_35454_MOESM6_ESM.xlsx-Supplementary_Figure_11B-Unnamed_1
Genes (46): SMURF1, DCPS, COL11A2, OIT3, HOPX, AHSG, HSPA6, SUMF2, IGF1, NXT1, CD177, PLTP, AMPH, ITIH4, CLSTN3, IL21R, LRP2, UCHL1, ARHGAP36, VSIG4, ARG1, ILF3, DAAM2, SDC1, RNASE10, HSPA8, PUF60, SRSF6, NPTX2, ADAMTS2, DCC, ALOX15B, CRABP2, BHLHA15, AGT, CYP19A1, BMX, PCSK9, WARS1, KRT7, IL33R, MMP9, KHSRP, IL1R2, UBA2, PRTN3

Column: 41467_2022_35454_MOESM4_ESM.xlsx-O-Supplementary_Data_1O_Longitudinal_profiles_of_cytokine_proteins_in_plasma
Caption: 3026 significantly up-regulated and 3329 down-regulated genes (1% false discovery rate, FDR) (Supplementary Data **1a**)  Supplementary Data
Genes (232): IL2RA, MET, IL6, IFNA13, BMPR2, IL17A, VEGFC, GDF5, IL21R, GHR, IFNG, EDA, CCL25, CCL14, TNFSF9, IL10RB, EDA2R, PDGFRA, CCL15, IL20RB, IL1A, CLCF1, TGFBR2, IL10, IL1RAP, CCL13, EPO, TNFSF15, CCL19, TNFRSF1B, VEGFB, IFNLR1, PF4, BMP7, CXCL5, TNF, CCL7, LEPR, IL12RB2, CCL20, LTBR, TNFSF4, CD27, IL17RA, ACVR1B, IL26, AMH, ACVR2B, TNFRSF10B, TNFRSF9, CCL24, IL23R, BMPR1A, TNFRSF21, CXCL3, CSF2RA, FLT1, TGFBR1, IL11RA, IFNL3, IL1R1, IFNW1, IL10RA, INHBC, IL15RA, OSM, FLT3LG, IL23A, KITLG, CCL5, TNFSF18, IL3, LTA, GH1, CSF3R, TNFRSF11B, IL4R, TNFSF11, TNFRSF11A, XCL1, CCL18, IL18RAP, EGF, TNFRSF25, IL20RA, LTB, CCL3L3, LIFR, IFNAR1, TNFRSF8, IL18, CSF1R, IFNA7, ACVR2A, IL20, TNFRSF6B, LEP, IL21, TNFSF8, TSLP, TNFSF12, RELT, IL2RG, IFNB1, CTF1, CXCL10, CNTF, OSMR, CNTFR, CXCL2, IL11, PRLR, CCL23, TNFRSF14, FLT4, IFNGR2, FAS, TNFRSF19, IL18R1, CCL11, TGFB2, CCL21, CCL27, ACVRL1, CD70, IL7, TNFSF13B, INHBB, VEGFA, IFNA6, IFNA16, TNFRSF13C, IFNGR1, CXCL12, TGFB1, IL25, TNFRSF10D, EGFR, IFNA21, CCL16, CXCL8, TNFSF14, PPBP, IL2RB, TNFRSF13B, IL22RA1, IL13RA1, TNFRSF12A, IL5RA, CRLF2, IL1B, PDGFRB, CXCL16, IL17B, FLT3, KDR, CXCL1, IL6R, IFNA5, CCL17, PDGFA, TNFRSF1A, CXCL6, IL12B, PLEKHO2, IL22, PRL, CSF1, ACVR1, IFNL1, TNFRSF4, CCL4L2, IFNL2, CXCL9, TNFRSF17, CD40LG, IL19, CX3CL1, TNFRSF18, IFNE, FASLG, INHBA, TGFB3, IFNA2, CCL8, IFNA10, BMP2, KIT, CCL22, CXCL11, IL13, HGF, IL9, CCL26, CCL1, XCL2, PF4V1, IL1R2, MPL, TNFRSF10A, CCL2, IL22RA2, CCL28, IL6ST, TPO, IL7R, CXCL13, CSF2, CSF3, IL12RB1, CCL3, PDGFC, BMPR1B, TNFSF10, GH2, CSF2RB, CXCL14, LIF, IL3RA, IL17RB, IFNA14, IFNA4, IFNA8, IL2, IL5, IL24, EDAR, VEGFD, EPOR, IL15, IL4, NGFR
